Paper: PMC11933398
Source: Rummagene, which extracts columns of genes from supplementary tables. Genes are given as human symbols even where the study used another organism, and not in the table's order.

Column: 41598_2025_Article_95173.nxml-Table_1-Gene
Genes (6): HS3ST4 KLK2 NRXN1 OR2W3 GAPDH HES5
